Paper: PMC4123607
Source: Rummagene, which extracts columns of genes from supplementary tables. Genes are given as human symbols even where the study used another organism, and not in the table's order.

Column: fbioe-02-00026.nxml--TLR
Caption: receptors (PRRs) that can recognize evolutionary conserved molecules shared by pathogens (Kumar et al., 20**1**)  Human homodimeric toll-like receptors, PAMPs, and DAMPs that can be recognized by the different TLRs (Fritz and Girardin, 2005; Piccinini and Midwood, 2010; Basith et al., 2011; Rosin and Okusa, 2011; Liu and Ji, 2014)TLR1TLR2TLR3TLR4TLR5TLR6TLR7TLR8TLR9TLR11
Genes (9): TLR1, TLR2, TLR3, TLR4, TLR5, TLR6, TLR7, TLR8, TLR9
